Source: Rummagene, which extracts columns of genes from supplementary tables. Genes are given as human symbols even where the study used another organism, and not in the table's order.

Genes (244): ABCB11 ACTG1 ADAM17 ADAMDEC1 ADH5 ADHFE1 AIP AKIP1 AKR1B1 ALKBH5 AMIGO2 ANKRD16 ANLN ANXA2 ANXA2R AP2B1 ARRDC3 ATF7IP2 ATP1A1 ATP2A2 BANP BAZ2B BCL6 BLOC1S6 BMAL2 BNIP3L C1QTNF9B C1orf216 C7orf25 CAPNS2 CBX5 CCAR1 CCDC88C CCNE1 CD99L2 CDC42BPA CDC42EP2 CDC45 CDKN2C CHD2 CLEC2B COL5A2 CREB3L2 CRIM1 CRIPTO CTSK CYP39A1 DAB2 DCBLD2 DCUN1D3 DDB1 DDX59 DENND2B DGKA DGLUCY DNAJA1 DNMBP DUSP5 EBF3 EFCAB5 EMP1 ENC1 ERMN ETV1 ETV6 FAM110B FAM162B FAM228B FBH1 FLRT2 FNBP4 FOXC1 FZD5 GABPB1 GCLM GDE1 GLIS3 GOLIM4 GRAMD1A H2AC6 HDDC3 HMBOX1 HNRNPA1 HOXA10 HOXA2 HOXB3 HOXB4 HOXC10 HYCC1 IARS1 IDO2 IFNB1 IGF2BP3 IGFL2 IL1RAPL1 IL36R IL6 INHBA INTS9 IRF2BP2 ITGAV JARID2 JPT1 KCNJ6 KIF11 KLHL4 KLHL5 KMT2E KRCC1 LAMP2 LANCL2 LIMS1 LRATD2 LRRC70 LTBR LYPD3 LYRM1 MACC1 MAP4K4 MARF1 MATCAP2 MBNL2 MCU MED13 MED25 MEIS1 MELK MEMO1 MEOX2 MFAP3L NDE1 NFIA NFIL3 NFKBIZ NNMT NONO NR2F2 NRCAM NRP2 NXPH4 NXT2 PCBP1 PCF11 PDLIM5 PELO PERP PFN4 PHF10 PHLDB2 PI3 PLAC8 PLCB1 PLD1 PNRC1 PPP1CB PPP1R15B PRSS23 PTPRK PTTG1IP PYM1 RARB RASAL3 RBM24 REG1B RFK RFX3 RHAG RHOBTB3 RIN2 RPS6KA5 RRS1 RTL9 S100A10 SAV1 SCG2 SCNN1A SCOC SDCBP2 SEC24B SELENOP SERPINB9 SH2D3C SH3BP5 SH3PXD2B SLC25A24 SLC25A27 SLC38A2 SLC45A4 SLFN5 SMARCA2 SNED1 SOX21 SP3 SPTAN1 SPTLC2 SREBF1 SRGAP3 SSH2 ST8SIA4 STAT1 STK4 SUOX TBL1XR1 TBX5 TDO2 TEDDM1 TFB1M THBS1 TJP1 TKFC TLE3 TM4SF4 TMCO2 TMEM107 TMEM123 TMEM156 TMEM212 TMSB4X TNKS2 TOX TRIB2 TRIM22 TRIM5 TTLL7 TUBA1A UBAP1 UBC UFD1 UNC45A USP32 UTP25 WIPI1 XDH XPOT YPEL2 ZBTB18 ZCCHC10 ZDHHC2 ZEB1 ZNF248 ZNF503 ZNF622 ZNFX1 ZSWIM6
Column: 12885_2019_6041_MOESM5_ESM.docx-0-Gene
Caption: signature genes were plotted using the online Venn diagram tool (http://bioinformatics.psb.ugent.be/webtools/Venn/). A total of 24**5**  Table S3 Predicted downstream targets of SOX signature genes. (DOCX 24 kb)

Genes (20): HYCC1 SOX1 SOX10 SOX11 SOX12 SOX13 SOX14 SOX15 SOX17 SOX18 SOX2 SOX21 SOX3 SOX30 SOX4 SOX5 SOX6 SOX7 SOX8 SOX9
Column: 12885_2019_Article_6041.nxml--Gene
Caption: carcinoma cohort was divided chronologically into a training cohort (TCGA-LIHC Cohort I, n = **1**)  Relative expression and prognosis of sox family genes in the training cohort (TCGA-LIHC cohort I, n = 188)Mean normalized expressionHCCSOX1SOX2SOX3SOX4SOX5SOX6SOX7SOX8SOX9SOX10SOX11SOX12SOX13SOX14SOX15SOX17SOX18SOX21SOX30

Paper: PMC6714407
